Paper: PMC13753672 (part 1 of 61)
Source: Rummagene, which extracts columns of genes from supplementary tables. Genes are given as human symbols even where the study used another organism, and not in the table's order.

Column: PTR-40-6154-s001.xlsx-Sheet1-Table_S8_Differentially_expressed_genes_identified_from_RNA_-_sequencing_of_3T3_-_L1_cells_treated_with_TCMs
Genes (1689): TMEM160, DLK2, CFAP298, UMPS, EHD1, AAAS, DNAAF2, MYBBP1A, SURF6, MEAK7, REPIN1, TINF2, PLK3, ME1, ABCF2, NGF, THEM6, HVCN1, SGSM3, SLC20A1, CIAO3, AVIL, DGKZ, SENP3, NAGLU, RELL2, RPLP2, THBD, FBXO2, PAFAH2, GPAT4, TRIM27, PYCR3, ABCC1, NDUFAF8, CDCP1, SLC25A38, MRPL2, HTRA1, SDHAF1, POC1A, SPRYD4, NELFCD, SLC5A6, PTP4A3, TMEM171, PHLDA1, PSPH, BOLA3, MRTO4, STARD5, ODC1, PFKFB4, MFSD1, COX14, ABCC12, TBKBP1, RPLP0, EVA1C, HMBS, SLC16A1, ABHD15, ACOT2, TK1, ACTL6A, XDH, PPAN, HGH1, CLBA1, SLC35E3, TMEM177, DMKN, GRK6, EMILIN2, ADGRB2, PIN1, ADCK1, PPIE, CLN8, EFNA1, TCF23, DUS1L, XYLB, PAK1IP1, ZSWIM1, EXO1, SETD6, HMOX1, LSM1, MRPL45, LGR6, PASK, EIF3I, BRF2, MFSD2A, E2F2, STIP1, MEA1, CSRNP1, AARS2, PPM1G, SLC2A1, MTARC2, NLRP3, PWP2, NDUFAF5, CD63, UBE2G2, RRN3, ADAM8, FEM1A, PDIA4, RCE1, ATOX1, POLR1C, ALDH2, TMEM205, MYLK2, ADA, TMEM268, TSEN15, POLR2I, RAB42, BDKRB1, PSMA7, PPP1R15A, RNASEK, MAFF, TMEM38B, SYT17, GPR137B, ANKRD66, TOMM22, DEPDC7, PITHD1, EEIG1, MTLN, DHX8, MANBAL, FITM2, PTH1R, WDR5, ARHGAP44, GDPD1, ATP8B3, HSPH1, SBK1, POLA2, DUT, MUS81, POLD2, ERCC8, NME2, TMEFF1, PIR, ASTN2, FLYWCH2, CD93, PLEKHB2, TRIB3, PLIN4, PAQR3, HKDC1, FAM220A, COQ3, CCR1, FAM171B, TMEM185B, KRTCAP2, RFC5, MRPL41, PHETA1, KCNH2, ANGPTL2, HFE, QSOX1, ENGASE, ESD, GCLC, SLC41A3, LRRC24, DERL1, FOCAD, AGRP, IFRD2, ELFN1, PSMG4, SERPINE1, NLRC3, PLB1, GJB4, CCDC107, SMIM26, TIMM23, CIART, GDPGP1, NAT9, USP39, GPX4, SLC7A11, PSMD5, SLC43A2, INSYN1, CDPF1, GDAP1L1, CDC6, MSMP, METTL22, ABI3, CTSL, POLR2H, ACOX2, GALK2, SEC61B, GSTA1, OXNAD1, RPS19, ZFPM1, PSMD9, HMGCL, RPS16, B4GALNT3, EXTL3, DUS2, PDE1B, ORAI1, COX10, KRT16, LRWD1, TEDC2, CEBPB, SUMF2, NAAA, MIF, CD300LB, REEP6, DNAJC12, PARL, GADD45GIP1, ATF3, POLR1A, MTG1, FASTKD4, UQCR10, EIF2B3, MTHFD1, RPL9, GUK1, E2F1, GSTP1, ABHD12, DUSP2, DCBLD1, GPN2, ADRM1, TMEM238, SLC35E4, ASF1B, ARFGAP2, TAFA5, UQCC1, INTS11, TALDO1, NPRL3, LIPT2, MED18, PRKRIP1, MANBA, RUVBL1, NEURL3, NT5DC2, ADSL, PSMB3, SMYD3, KAT14, COX7A2L, SNAP47, MRPL46, NOP16, BUD23, CHCHD6, SNX8, SIL1, NME1, NELFE, PROCR, FDX2, FNIP2, GCH1, PPARGC1B, MRPS16, PNPO, EIPR1, SLC25A5, BAX, SLX9, EXOSC4, EIF3G, DRAP1, PRDX6, ABR, NOP9, GTPBP3, FTSJ3, ATP1A1, GSR, TLCD2, PPM1F, VPS16, DNAJA4, PTPRN, EPDR1, CARD14, DHODH, DERPC, SRA1, PSMB7, SERGEF, OGDHL, SMIM12, ETS2, SRSF9, TIMM22, MRPL52, PSMC4, TMEM14C, COPRS, MCRIP2, SLC29A2, APBA3, SLC15A4, RPP14, NPC1, PPARG, ICA1, WDR73, GUSB, KLF5, KRT14, PDIA6, GCHFR, SLC35B2, ZNF394, DNAJC11, MCM2, TATDN2, COA7, ATP13A4, JAM3, CCDC86, RAMP3, TRADD, ACAA2, MIGA2, MSANTD3, SERPINF2, HMGA2, NLE1, LCMT2, TSR3, CCNE1, DDX41, SPTBN4, GABARAPL1, DHRS7B, MARK1, MCM6, RPL7L1, BPGM, NAT10, MVB12A, DYNLL2, MCAT, COTL1, EIF2B5, NR2C2AP, HARBI1, PRPF19, ANKMY1, TLE1, TBC1D16, RBBP4, WDR70, AIMP2, PNKP, ADORA2B, SF3B5, OGG1, MARS1, HDHD5, SMYD4, ANGPTL6, FBXL6, HAVCR2, RHPN1, NBL1, HSD3B7, CCR7, PRMT3, UBE2T, SYT7, SPG21, EIF2B1, GSDME, COPS9, SOAT2, MCTS2, EEF1G, SRPRB, MRPS26, WDR4, PPA1, UBE2J2, TYW1, YKT6, GFER, NR1I3, NXPE3, DDX54, RIOX2, GEMIN6, VPS8, ASPSCR1, GLS2, SLC16A5, SEC13, PSMD4, FUCA2, FTL, MICU1, THAP7, ANKRD33B, TOMM40, CLPTM1L, MYO16, WFDC3, NSMCE1, AEN, MRPL10, FLCN, PARD6A, SLC12A9, PSMD13, GTF2H5, EMC8, NES, BRI3BP, ID3, RPS6KL1, RCL1, SMN1, FOSL1, RABAC1, MED27, GSTO2, PTGIR, HTRA2, HDAC6, GINS2, FEZ1, UBE2O, GTPBP1, SMAD7, SLC39A4, MRPL12, SEMA3G, STUB1, DNMT3L, PEX16, DPH3, SQSTM1, ALAD, ZDHHC18, GSTO1, EXOG, HAX1, GPANK1, RRP36, NDUFB6, WDR74, DCTD, FDXR, FAM221B, VNN1, EPHA2, SUMO3, MYRFL, DRC9, TACO1, GALK1, SLC25A33, POLD1, MOAP1, MRM2, SUCLG1, PLEKHO1, GPC1, TRMT61A, NAGPA, HROB, SAE1, CLPB, ARL6IP4, PSMD3, MOCS1, HSPBP1, ATF6B, PRICKLE4, NSUN2, SNRPD2, SHTN1, SAYSD1, NHP2, UBAP1, MDH2, EXOSC5, PRMT7, TMEM86A, SPOUT1, BLVRB, ZBTB17, DIPK1B, PANX1, KLHL21, LETM1, SLC11A1, RFC4, GRHL1, BDKRB2, THAP4, NIP7, HEMK1, NOL6, TMEM37, PFDN2, CDA, EIF1AD, PHB1, NOA1, SLC45A3, PDCD11, PPP1R8, NDUFB1, BAG2, TRIM36, CDC34, NDUFAF6, CIAPIN1, VAT1, UQCC2, DOHH, TMEM121, FCSK, MTFP1, HK2, PCYOX1L, PHOSPHO1, TIMM13, TOMM5, LAYN, GOT2, CPOX, RCOR2, MAMDC2, NT5M, PRPF4, ARHGEF4, JAGN1, MRPS34, NOB1, TBC1D2, GTF3A, NDUFA8, HSPB8, ORMDL3, TIGIT, P2RY2, DNA2, TEX2, RPS6KA1, NTMT1, ST6GALNAC4, DNAH6, POLR1E, DPCD, SMIM3, ID1, GSTA5, TRMT2A, HEXA, CGREF1, ALOXE3, HAGH, UNC93B1, FGF21, BPNT1, EEF1D, TARS2, ETV5, MRPL57, RITA1, COASY, GET4, MCM5, SHQ1, SCO2, KCNAB2, PARS2, MUL1, FRAT2, HNRNPAB, RMND5B, CHID1, ZSWIM7, AMPD3, DPP7, CNDP2, METRNL, CTSB, CRY1, VCP, RENBP, DNAAF5, ZBTB3, CARS1, SERP2, SLC30A1, EIF3D, PRPF31, NOMO1, TMC6, CBR3, PSMD7, HBEGF, MAP2K3, PSMG1, BRI3, SLC67A2, SORCS2, SELP, RPS6KA2, NOL9, ENDOG, PSMD8, AWAT2, DCTPP1, GDE1, DDX31, RBM38, CNGA3, RIOX1, TBCD, SUDS3, PALD1, PPCS, QDPR, CGAS, GPS1, STC2, CTSA, SLC35B1, SLC6A8, GPN1, BYSL, RPS6KA4, RRM2, NGEF, RHEBL1, SLC39A11, EEF1A2, SOD1, TRMT61B, PDF, ALKBH2, GTF2E1, FKBP4, GTPBP6, WDR25, SLC22A23, NUDT9, SART3, MRPL22, ACYP1, BLOC1S2, PARK7, SRXN1, HTATIP2, TAF6L, ALG1, LONP1, MMD, CNPY3, PGD, EIF4EBP1, GMPPB, SMYD5, GCSH, PEX11A, GPAT3, ITGB2, SLCO4A1, GNPDA1, MIEF2, CDSN, ALDH3A1, HINT1, RNF157, PPARD, TYMP, PHC2, ABCB6, MPV17L2, UCK1, TOM1, EIF1, CDK5RAP1, VARS1, MOK, SLC25A39, TMEM50B, AAGAB, TRAPPC2L, POLDIP2, XPO5, PARVB, NRXN2, DGAT2, YRDC, NYX, GALNS, RPL19, NUBP2, ELP1, WDR36, ATP6V0B, ACTR5, RPS3, RPL35A, BRICD5, COMMD2, SYN3, EIF5A, POLR2G, CNBD2, POP7, ZNRD2, SIRAL1, ETV4, ALG3, SAP30L, PLPP2, BORCS5, DGCR6, CAD, A3GALT2, CINP, PSMD11, RUVBL2, KCTD13, NUBPL, EPB41, LMNB2, SAT1, NFKBIB, CDK2AP2, ANGEL1, RHOBTB2, CYP2U1, MYL6B, DPH1, CYB5R1, MFSD6, SDC4, GPT2, KRT86, SIVA1, NUDT22, NUDC, KLK9, RPS14, KLK6, MRPS6, DHRS3, CHAF1A, GLA, GGA2, MON1A, FEN1, PWP1, CREB3L3, AMIGO1, FGFR3, MRPS14, PRDX1, TSPAN5, EARS2, FTH1, SNRNP40, POLR2L, DRG2, CMTR2, NXPH4, RNF183, MYDGF, PSMG3, PLET1, ATIC, PPIL1, QTRT1, PDXP, RFLNB, HOOK2, ORC1, GGCT, SEPHS2, COX18, BAG1, U2AF1, ATP6V0A2, THOC5, RAP1GAP, ABCD4, MRPS18B, POLR3H, MCM10, MROH1, TMEM132A, H2AJ, SPRR2B, POR, TANGO6, NDUFAB1, TIMM50, FAM174C, DEF8, EFTUD2, SLC26A6, NSUN4, ADPRS, MAPKAPK2, CTU2, BCAT1, BLOC1S4, SCARB1, NOLC1, XPNPEP1, CTH, KRT17, PAM16, PRTG, ALAS1, CCDC51, KCNJ14, HSD17B8, MYBL2, SMOX, PARD6B, CBR1, NANS, GRPEL1, ZXDA, CREG1, PHF5A, MED8, ATP1A3, GRHL2, FBL, ZPR1, ZMYND19, UNC5B, ASNS, COA8, PRMT1, OTUD3, IGFBP4, KCNN4, OAZ1, AARSD1, PRKCSH, UBC, SLC4A8, RAD1, PPP1R14B, TYRO3, FAIM2, ARHGAP22, RND2, SWSAP1, RMI2, TOMM20, L3MBTL2, NDUFA11, PLAAT3, SLC37A2, ABCC4, RAB3IP, GPRC5A, NLRP10, NQO1, MRPL28, GEMIN5, ROGDI, ABT1, MCRS1, NOL10, MRPS23, COQ6, FSD1, KRT5, ALKBH7, TFAP4, COMTD1, RTN2, EIF6, SPR, KHK, MRPS18A, CCDC85B, SLC8B1, SLC16A11, EID2, UAP1L1, PGM1, GMPR, SLC46A1, ALPL, SAC3D1, CCT3, NUBP1, TMEM109, SPC24, PVR, CHAC1, NGRN, MRPL55, TNFAIP2, MRPL27, ZC3HC1, IL4R, TSFM, LZTS1, SLC39A7, ERH, RECQL4, LRRC59, ITGA7, AATF, ZNHIT3, NOC4L, UROD, NR1D1, MRPS7, JRK, EPS8L2, OLFM1, WRAP73, POLR2C, TTF2, SLC35H1, SGF29, ADSS1, PPDPF, RPL8, ADGRA3, MREG, TINAGL1, NXT1, LRRC8D, PDE2A, SNX11, LPCAT4, ARHGEF10L, TRMT6, CLPTM1, MMP10, EEF1AKMT4, GNB1L, PSMA5, PRPS1, VPS11, PFAS, SLC35F1, MRPL34, PTRH1, UFSP1, SPRY4, MEF2B, TXNL4A, SDHD, NDUFB9, PLEKHH1, ELP5, BOK, TOP1MT, APRT, ZC3H10, IL12RB1, TECTA, KTI12, RGS10, RHBDD1, FXR2, RDM1, SLC38A7, NECTIN4, PTGS1, ALYREF, SDF2L1, MRPL58, URB1, MTX1, UBXN11, UNG, BOP1, HSPBAP1, SSNA1, TNNT2, TIMM10, RPL12, YIPF1, TMEM101, FOXL1, SH3TC1, RPS13, MOCOS, HPDL, ITPA, RNASEH2C, NPHS1, GAA, HRH1, SPG7, GCN1, FKBP5, STARD3NL, ATAD3A, RETSAT, PLAUR, GTF2F2, WDR55, BAIAP3, NFATC2IP, GRWD1, RNASEH2A, DDX39A, GAREM2, THOP1, DHX30, ARPC5L, SHMT2, CSRNP2, CMSS1, MGAT4B, COA6, TOR1A, HAUS4, NUP35, NOP2, NDUFS7, GLUL, AVPI1, DDX49, LGMN, UQCRC1, CTDP1, SLC37A4, COA3, TMC8, AMFR, TAF5L, WDR31, NDUFV1, MRPL38, NDUFC1, PADI2, ADPRH, PDLIM1, ECSIT, SLC2A8, UPP1, SNRPB, POLR3E, SNF8, SLC16A13, TNFRSF21, FPGS, ALG5, BNIP5, IFITM10, BIN1, CADM4, TMEM208, CDC25A, OBSCN, STIMATE, S100A3, SLC43A3, CIB1, ENTPD6, DNPH1, PRAM1, PSMB6, DHPS, DET1, C1QBP, MRI1, ACY1, RPL37A, TIMELESS, DUSP9, YJEFN3, IQCK, CD300A, TOR2A, TREML4, PRKAR1B, CD320, FNDC4, ALS2CL, TMEM158, HOMER3, RPS29, ITPRIPL2, RPS5, PUS1, STBD1, MAD2L2, NEU1, PFDN6, CMC2, HEXB, DPH2, GART, PGP, WDR46, NDUFS3, TMX2, NDUFA7, RAB37, CHMP1A, CSTL1, HSD17B10, XRCC6, ALS2, H2BC12, BOLA2, MTHFD2, WDR54, TMEM248, CD68, NUP93, SLC40A1, SLC66A1, RHOD, ASGR1, RAE1, HDHD3, NME6, VGF, SLC35F6, LIF, LEPROTL1, CHCHD2, GDF15, TIMMDC1, CHPF2, TXNRD3, HMCES, ADGRF5, PTGES2, DDX18, CDCA7, DDX28, PSMB5, TFPT, EIF2B4, AIP, HYOU1, FKBP11, QRSL1, TSEN54, NUP188, PHGDH, MRPL20, CTSD, HEBP1, B3GALT6, SQOR, FHDC1, TSPAN9, TWNK, EPHX1, RACK1, DNASE2, ORAI2, PDIA5, PLCB2, ARHGAP45, LPIN3, GIPC2, PEBP1, CPSF4, WDR93, NDC1, PACC1, PPP1R35, NADSYN1, HSCB, TPGS1, EEPD1, IMP3, CDK5RAP3, MRPS27, TMEM179, DAGLB, NDUFA2, VPS37B, POLR2J, RNF121, RPA1, RPLP1, AMPD1, TMED1, ETFB, COMMD5, NIT2, LRRC51, USP20, RPUSD2, TAF10, HIRA, CHD1L, SNRPA1, INO80B, TEDC1, COPS6, IER3, GCLM, MFGE8, PDCD2L, ABHD8, TGM3, DUSP6, GSS, PDCD2, TMEM154, MRPL15, MCM7, ITPRIP, SLC1A4, GDNF, MRPL53, CYP26B1, RGS16, CHTF18, CTSZ, RPL39, TMEM256, ABHD4, TNS4, DLGAP1, SLC3A2, FAM50A, TAMM41, GBE1, DEDD2, FAM110C, RAD54L, FARSA, DDRGK1, NIF3L1, TMED9, PTGES, ATG101, DPM3, HGSNAT, HEATR1, PSMB4, BCL2L15, WRNIP1, FAF1, AK2, NKAIN1, ATP5F1E, POLR2E, NUDT6, RPL36, PSMC5, RPS20, PELO, XKR5, BOD1, MRM3, SLC25A26, NPHP4, TRUB2, TIGAR, SIRT3, MIPEP, PRR7, ANKRD9, EMC6, LRRC20, RBM19, VAC14, TBC1D10A, BLVRA, RASSF5, TNFRSF4, TMEM120A, DDIT3, LSM11, CDR2L, SLC48A1, FGFBP1, PSMD14, CYSTM1, CNPY2, AFG2B, NOP56, MED28, SDHB, CREB3L4, KLHDC4, ASRGL1, TMEM203, PARP1, BATF3, PRSS16, FOXRED1, CEP78, ATP5MC3, KRT76, CFAP74, DUSP12, AFG2A, MCFD2, TCOF1, PREP, CCNO, RND1, LTA, ALPI, DYRK3, SLC52A2, SLC11A2, GOT1, SHMT1, MIEN1, MCM3, INSL6, DRG1, PCTP, RHPN2, DDX27, RDH13, CLCN7, NPM3, MRPL17, GET3, NECTIN2, AARS1, ATP6V1F, NEIL1, GLMP, PIM1, TXN2, CLUH, FANCE, ZNHIT2, ATP5MC1, RANGAP1, AMDHD2, TMEM201, AAR2, ARL4C, GPATCH3, ADCK5, CFAP77, RTKN2, CDC45, TOE1, RPL18, DRC3, SCARB2, CDCA5, TMEM192, B4GALT7, PCOLCE2, PECR, MLX, CRELD2, METRN, RRP12, RASGEF1B, RPN1, POLR2F, SLC20A2, LEMD2, GALNT11, UBAC2, ALDH18A1, LAPTM4B, RABEPK, RCC1, POP5, FLNB, NECTIN1, MORN1, GEMIN2, RHOC, DDX56, MAB21L3, UNC45A, CREB3, SPSB3, TXNRD1, VWCE, CHCHD4, SNRNP25, AHCY, ENTPD5, IRS2, NUP85, CENPS, TBCB, BCL2L13, OGDH, SRM, CLPP, WDR18, NPLOC4, ACSBG1, FGGY, SDCBP2, AHSA1, MED29, CLNS1A, DDX23, ARMC6, GSTA4, YARS1, NOC2L, DNAJB11, PDHX, GSTA3, MRPL16, TXNDC12, OSGIN1, TOR1B, ABHD11, STOML2, SOD2, LRP8, ATP6V0E2, HMGA1, PRDX5, TUBA4A, RAB5IF, LAP3, EEFSEC, TRMT44, COX5A, DCAF15, CFAP184, RELT, RCC1L, CHEK2, RRP9, RAB20, CALR3, BRME1, MTFR1L, SMG8, TBL3, ZFAND2A, RPP40, IFI30, WFS1, SSTR5, LTBP1, HAUS8, EIF4A3, HMGXB3, CCT7, SLC10A3, OTOG, RAB24, NUP62, IL1A, ETHE1, SLC25A15, UQCRQ, EIF3B, AFG3L2, RAD51, TMEM141, CHCHD1, DHRS13, UTP4, PSMD2, FARS2, MRPL44, ATP6V1H, VTCN1, SPAG4, ACADVL, EPPK1, ABHD1, DNAJA3, WIPI2, RAB43, BBLN, H4C1, TNFRSF12A, SORD, ABHD6, RIPK3, PTGS2, GSTM1, UTP25, FAAP24, USP50, ARV1, VWF, CYFIP2, ELOVL4, SH2D6, LRP10, DUSP28, DDIT4, BCAR3, DUSP3, MMP3, HACD3, NFKBIL1, SLPI, KCTD19, MRPS24, HSPE1, NUDT14, SLC6A9, OSER1, CERS1, TMEM202, NFS1, DHX37, BID, TEAD4, RAN, RPUSD3, IL36G, EXOSC7, LIPA, RFC3, BOLA1, UBA52, NSL1, RPS27L, B3GALT4, PEPD, RANGRF, RAD51C, CALR, ITGB7, ENKD1, FAM53A, ADH5, TMEM147, LCN2, NUDT8, SLC19A2, ABCC2, SLC33A2, GPRIN2, LRRC32, PCID2, GSTA2, USP5, H2AZ1, NUDT1, MAD1L1, SMG5, EXOSC2, GRTP1, PSMC3, NAPSA, PTPN22, GPAA1, CSF1R, LIMK1, TSKU, MRPS28, SLC8A2, MECR, CYC1, CYTH4, PIK3R5, ADI1, GTF2H4, CHAF1B, TDP1, ATP23, CYP1A1, METTL13, HASPIN, TUT1, LAMTOR4, CCT5, TAF12, NCBP1, KANSL2, HSPA14, METTL26, AUNIP, TRMO, RTN4IP1, WDR89, PLIN2, TTYH2, MRPL43, H3C10, GPR180, CISD1, MANF, DUSP4, SLC22A4, RPS19BP1, POLR1B, TRIP13, CTSW, ICMT, SLCO2A1, BAMBI, RPA2, CHCHD10, COQ5, PLA2G12A, MFSD12, TPST2, ELAC2, TUBG1, CCDC124, TRPT1, PMM1, SNTA1, PES1, MTG2, LRP4, PYCR2, ANAPC7, EEF1B2, NOCT, POLE4, MTRR, SEMA7A, OIT3, SLC61A1, GNL1, DTYMK, BPIFC, WARS1, ST3GAL3, SLC16A10, CDT1, SLC25A25, MED22, RRS1, SMCO4, SLC19A1, GLRX5, CHPF, VMA12, GEMIN4, KRT8, CDH24, CRYBA4, MMP8, PGAM5, MRNIP, PSMC2, SHKBP1, TRAIP, ITGB1BP1, STEAP1, PARVG, TOMM40L, MPI, PUSL1

Column: PTR-40-6154-s001.xlsx-Sheet1-Unnamed_2
Genes (1217): MRPS34, BDKRB1, PASK, RPS9, MREG, FTH1, ASPSCR1, KRT14, RPLP0, SBK1, JUNB, PHGDH, NOP10, TP53, PSMC4, PIK3R5, ADORA2B, RPL12, GLYAT, PARP1, FAM221B, CLPB, ATF6B, GPN2, ELAC2, CD63, COX14, ANGPTL4, RPN1, WRAP73, POLR1C, FAU, TBKBP1, RPS27L, SMCO4, YRDC, DHRS7B, CEBPB, IL12RB1, DUSP2, RPL11, KANSL2, ABHD1, ABCF2, PNKP, RNASEH2A, TMEM179, CBR1, MIGA2, TSFM, SUMO3, METTL13, EIF1B, RPL19, CDC20, E2F2, HSPB8, TIMM13, IMP3, NDUFA10, NR1D1, H4C1, MCAT, SLPI, PRDX6, SLC5A6, MRPL58, HAUS8, SUMF2, RRP12, CHMP6, RPL32, CENPM, TUBA1B, SOCS1, ETV5, NUDT8, TMEM158, PARS2, THG1L, TLCD2, TOMM22, STEAP1, FEN1, BAG1, EIF4A3, ATP23, DMAP1, RAB37, MRPL34, GPN1, TXNRD2, UXT, FKBP2, MMD, CD24, INCENP, SRXN1, CPT1A, UQCRQ, S100A6, GLE1, EPN3, PCOLCE2, MED29, NSL1, KCNAB2, MYBL2, DARS2, LSM7, NAPSA, NAA10, U2AF1L4, CDC45, STC2, POLE, LIG1, ANAPC11, MAD2L2, TMEM208, XRCC2, PTPA, GNL1, FPR1, KIF2C, RAP1GAP, DTYMK, SERPINE1, M1AP, TUBB6, RTN2, GSTA2, FARSA, HMGB3, CEP89, WDR83OS, HMGCS2, SLC16A5, SBSN, MRPL11, DEPDC7, DCAF15, EIF3I, AHSA1, ASGR1, EEF1A2, GML, CCDC86, NR2C2AP, TNFRSF21, PES1, XKR5, PARL, HMGN2, SYNGR4, MRPL10, PDE2A, CCDC85B, PLPP2, UQCC5, ESPL1, ENKD1, NDUFB1, RAB42, CALR3, ALG3, GCSH, AHCY, GSDME, GPANK1, EEF1G, SLC16A11, POLE4, PIN1, FBXL15, HMCN2, SMARCB1, S100A4, GSTP1, B3GALT6, MED18, SHTN1, TMEM242, UBE2T, MRPL44, NDUFAF6, SLC25A10, CMC2, GSTA3, TMEM109, PSMD2, RFC4, RRM2, DNPH1, ORC1, PGAM5, RPL37A, CBR3, RPA1, PSMD4, EEF1AKMT4, GOT2, GTF3A, TM4SF1, RBM19, PYCR2, LMNB1, PLAUR, DDX28, PGD, NLE1, PLB1, MRPL12, TMEM132A, BCAR3, SQOR, MRPS24, RHOD, PSMB5, RAD54L, ATAD3A, NFATC2IP, NOP56, SEC13, TBCD, RCC1L, PFDN6, DOHH, RAMP3, SSR4, CIAPIN1, KLHL21, NDUFS2, WDR25, PITHD1, LTBP1, EMC6, SACK1D, COMMD1, PPARG, NIP7, NOC2L, JPT1, COQ7, CYFIP2, ATIC, COQ6, SAMM50, SEC61B, ALKBH7, MRPL17, PARVB, ARL6IP4, PEX11A, HSD17B10, H2AZ1, MDH2, BCAT1, TRMO, UQCR10, IL1A, NCAPH2, DNAJC12, PPIL1, NEK2, UFSP1, INTS5, SF3B5, PSMC2, SDHB, EME1, CELA1, DPH1, PIH1D1, SAYSD1, SPAG4, TK1, CCT7, GPAA1, LSM2, MYBBP1A, PPM1G, CGREF1, GRPEL1, TCF19, PYCR3, SSRP1, NOG, TCOF1, RPS16, GPS1, UQCC2, CD14, CDA, TOMM5, ASF1B, NPHS1, RND1, GSTA5, AIF1L, PSMG3, UBE3D, MRPL27, RPS3, CDKN2D, MRPL57, ADPRH, KIF22, ENTPD5, RNF183, FKBP11, OGFOD3, GRHL2, CHTF18, BATF3, CCR1, DCTD, TFPT, SKA1, GUK1, LMNB2, L3MBTL2, GLRX5, HROB, DDOST, BRICD5, MOGS, NUDT15, NELFE, CUEDC2, WDR18, MRTO4, RRP9, RTKN2, ALDH3A1, PDE1B, MRPL22, TRAF2, FOSL1, JRK, SNRNP40, ANAPC7, MRPL16, HMOX1, REEP6, TAF10, TBL3, POLR2J, DIPK1B, MRI1, U2AF1, PPP1R11, PIMREG, LCN2, TIMELESS, ACSBG1, CDK4, GAREM2, FZR1, MRPL20, NUBP1, BCL2L15, HP, NECTIN2, RPS11, CCDC12, RDM1, DCTPP1, RPP14, NXT1, POLA2, ATP5MC3, HMGA1, TEDC1, MRM3, DUSP28, B3GNT3, NDC1, CYP26B1, ACTL6A, IL33R, GSTO1, MRPS16, ZMYND19, ID1, PRMT7, GTSE1, PKIG, TMEM222, CTSW, TINF2, HAUS4, SERGEF, TAF6L, BLVRB, NDUFB8, CDC25B, MCM3, RRP36, SNTA1, RFC5, PGP, SLC16A13, PMF1, TIMM22, LRRC59, MSANTD3, PRPF19, MED8, YJU2, NR1I3, ST6GALNAC4, ANKRD9, MRPS18A, PHF5A, PCYOX1L, CCDC107, LIPT2, LRRC24, GRK6, FAIM2, CHAF1A, SPC24, MRPS7, DPH2, UHRF1, VNN1, TOMM40, TMEM147, SRSF9, CHAF1B, CKS1B, H2BC12, PRAM1, GALK1, TNFRSF12A, SPAG5, EIF5A, BAMBI, NEDD8, NDUFB2, CHCHD4, KIFC1, TMEM101, DDX54, STEAP4, NOS2, PSAT1, N4BP3, EEF1D, NME3, TMEM238, RPS6KA1, RUVBL2, DMKN, SMIM20, ATP5F1E, LRWD1, NTMT1, TIGD3, NOL9, EXOSC4, PHLDA1, HRH1, RPS13, PPCS, PCBD2, NADK, PLK1, KLHDC4, NDUFS7, CCDC51, POP5, ALPL, GSTO2, AMHR2, SRM, APRT, SLC52A2, RPS19, ATG101, PSMA7, CDPF1, SLC48A1, ABHD8, RNASEH2C, EEF1AKMT1, POLR1A, RAPGEF5, NOP9, EIF1AD, ATP5MF, PEBP1, UROD, PARK7, POLR1E, TBC1D2, AARSD1, NUP85, PTPRN, NSMCE1, INO80B, CENPN, NCBP1, CHCHD1, SNRPD2, VGF, ADPRS, EMILIN2, WDR93, SAA1, MRPS12, NUDT9, SELP, NHP2, RAB20, AURKB, BDKRB2, POLR2F, SEPHS2, NRXN2, COX5A, NEURL3, NOP2, NOMO1, GCN1, CAD, CD93, GRWD1, KLK10, PSMC3, RAB34, SLC25A33, SLC10A3, TPGS1, TRMT61A, GET4, PSMD13, MCM10, BYSL, BANF1, SLCO4A1, NANS, SHMT2, POLR2I, GPX4, ANKRD66, MAP2K2, DUSP9, SLC15A4, DDX56, BUB1B, KRT76, ZXDA, LRP4, FKBP5, ATP5ME, PRKAR1B, MTARC2, ASTN2, ADGRA3, NUP93, PDF, CMSS1, ATOX1, TUBB4B, AIMP2, HSPE1, SUDS3, AIP, PEMT, RPS6KA4, NT5DC2, EXO1, GADD45GIP1, FXN, TACC3, TYMP, PUS1, EIPR1, RPS5, PDXP, SCO2, PSMB4, SAC3D1, PPP1R14B, NDUFC1, DNMT3L, RCC2, CDC6, CCNO, KCNJ14, ESD, SPSB3, PTGES, IQGAP3, ZSWIM7, DDX11, FKBP4, TWNK, AAR2, POP7, GSS, CRYBA4, MRPL54, DPH3, NUDT22, THOP1, EIF6, NRM, PPAN, POLR2L, DGCR6, UAP1L1, EPHX2, PFAS, CDCA8, CDCA4, CDK1, DHRS3, SPRR2B, GSTA1, IL4R, ARHGAP22, POLD2, TWIST2, GJB4, SMIM7, TTF2, TYMS, UBE2S, SLC39A4, FANCI, NCAPD2, XDH, MRPL51, DDX39B, FASTKD4, PHETA1, CLBA1, MAD2L1BP, MCM7, FMC1, SSTR5, A4GALT, RDH13, SOD2, RELT, SAE1, ZC3HC1, INTS11, CISD1, HEY1, TOMM40L, GINS2, TRAF1, ETFB, RANGRF, BUB3, MAD1L1, FBXO2, MRPS6, AK1, TSR3, NELFCD, GDAP1L1, SGCA, RAB5IF, PADI2, ATP5F1B, NOLC1, RNF121, EIF2B5, STC1, RPS6KL1, XPO5, BOLA1, AGRP, UBALD2, BOP1, PET100, TYRO3, CSF1R, USP39, ASRGL1, DNMT1, AEN, NKAIN1, SLC11A1, CYTH4, ZNRD2, PDRG1, NDUFA8, CCNF, CNPY2, RPA2, RPL18, SLC25A5, RNF26, ELFN1, GJA1, SELENOH, RPL35A, H2AJ, SHQ1, RPL41, NUP133, MPI, SGF29, GET3, CIAO3, NDUFB7, GART, DEPDC1B, GALNT11, KLK6, GEMIN5, AP1S1, TEDC2, CNIH2, DDX39A, CYP1A1, MMP10, TRIM36, PTGES2, JAGN1, TYW1, MRPL28, TXNL4A, SLC20A2, NDUFV1, PA2G4, TMEM14C, NDUFS8, UCP2, ENTPD6, NUP35, PTPMT1, TIMP1, WDR4, EXOC3L4, IER3, CDC34, RPLP2, PSMC5, RPL36, RPS14, ADGRF5, NDUFA13, EIF1, HASPIN, ABI3, MRPS14, TXNRD1, LRRC73, GEMIN4, RPS19BP1, CFAP161, CLPP, HEATR1, ATP5PD, RPL9, PRMT1, THOC6, PTRH1, OGDHL, MRPS18B, UQCR11, LSM3, SART3, ID3, RPL8, RPS7, SRPRB, PELP1, TIGIT, KDM8, RECQL4, RPL7L1, PLIN2, KCNN4, ELOF1, C1QBP, KIF20A, ADRM1, AURKA, UQCRC1, SMOX, DHRS13, EIF3D, LIF, IL18RAP, COPRS, MRPL45, UBE2O, SWSAP1, BOLA2, ATOH8, EEF1B2, RPL39, FBL, VMA12, MCM6, NDUFAF8, GPC1, PRKRIP1, CCNE1, PSMG4, SF3B4, NUDT1, PPP1R8, ODC1, RACK1, LDHA, AQP5, FGFR3, MAB21L3, MAP2K3, SCRN2, ARMC6, GCLC, NAPRT, MSMP, MYL6B, ARFGAP2, SMAD9, ADH5, SMG5, MTLN, FHDC1, WDR74, ASIC1, COMTD1, NOC4L, COMMD5, PSMB7, LCMT2, THEM6, AP2S1, RPL13A, TRAIP, EXOSC2, MCRIP2, CLNS1A, MYDGF, DRAP1, NGEF, SDHD, COPS9, SDHAF1, OAZ1, NMRAL1, DUSP4, PRDX2, PHOSPHO1, GFER, MECR, KRT8, KIF18B, MED22, SLCO2A1, MIF, ALYREF, AARS2, NDUFA9, RCL1, WDR5, AAAS, SMIM12, NAGPA, DNAH6, MCM5, NDUFS3, CENPA, CD320, TRADD, TSSC4, RRM1, TUT1, TMEM171, ATP1A1, YARS1, DUT, ALDH16A1, SLC16A10, ALAD, OLFM1, CCT3, ZNHIT2, TMEM203, RACGAP1, DCPS, NDUFA2, TUFM, IGFBP4, SOD1, TDP1, GSTA4, HRAS, PKP3, IRF2BP1, GFI1B, MCRS1, AUNIP, SPR, DGAT2, TALDO1, CRACR2B, GNB1L, MARK1, MRPS23, POC1A, TSEN34, AVPI1, RAN, PMM1, HNRNPAB, GUSB, OGG1, PPIH, SNAPC2, COA7, RMI2, PLET1, H3C10, ITGB7, STMN1, ABCC4, NOL12, ETV4, MAPKAPK2, RIPK3, CDCA5, TIMM50, TMEM160, CCR7, FNDC4, CDH24, INPP5D, NME1, GSDMD, PEX16, SMDT1, LPIN3, COMMD2, ZNHIT3, TBCB, WARS1, RAD51, HAUS5, STUB1, TUBA4A, BPGM, DEF8, RPS29, FER1L6, ACADVL, PDCD2L, CDT1, MELK, RPLP1, HGH1, PALD1, IFRD2, CHCHD2, SNRNP35, NUP62, NPM3, CFAP298, NOP16, AOC1, EMC8, ABCC1, HMCES, PXMP2, PHLDA3, PRDX1, RANGAP1, GPATCH3, FTL, TNNT2, DDX49, ATP5MC1, ACAA2, FAAP24, H2AX, GPAT4, TMEM121, DHODH, MYO16, CHCHD6, MED28, AK2, SMIM3, DDX41, SLC40A1, NME2, MEA1, TFAP4, TARBP2, POLD1, EXOSC5, MRM2, NOL6, UBA52, CHD1L, PRPF31, NOB1, PSMB6, SUV39H1, RBKS, ELP6, KHK, ENDOG, RHEBL1, DDRGK1, SHKBP1, SEMA3G, BIRC5, SYN1, MRPS21, DNAAF2, MBD3, TMED9, UNG, GLA, POLR2E, HYAL2, TNS4, POLR2D, PPIE, GRHL1, CCDC124, MRPS28, IBA57, MUL1, ABCC3, PRR7, RUVBL1, NDUFB6, FAM174C, S100A3, SIVA1, AMIGO1, NDUFB9, HR, RPN2, RFC2, METRN, CDCA7, NME6, SHANK2, ITPRIPL1, KLK9, COX7A2, MARS1, HPDL, TMEM256, H2AC8, RETSAT, TMEM120A, WDR73, RCC1, UBB, BOD1, BLOC1S2, PSMB3, DYRK3, BUD23, KTI12, GSR, HMBS, ADA, RASL11A, BAX, METTL1, CDCA3, EMC10, RFC3, EFTUD2, U2AF2, IER5, PUF60, UPP1, ATP8A2, HSPBAP1, POLR1B, ETHE1, INSYN1, ARL2, MRPL46, WDR89, NUP37, TIMM10, MRPL2, CENPS, EIF4EBP1, NDUFC2, TONSL, CYC1, RPS20, USP50, SLC35B2, MRPS26, WDR55, PANX1, PWP2, SURF6, SAPCD2, DRG2, IMPDH2, GTF3C5, SPTBN4, ABT1, NUBP2, SDC4, ANAPC15, SLC39A11, PSMA5, SSNA1, WDR46, DHPS, SLC66A1, POP1, SERP2, SLC33A2, PPP1R35, CADM4, ABCB6, FIS1, COX19, RBM38, FANCA, PSPH, PRDX5, RFLNB, CTU1, HSPBP1, ROMO1, DLK2, SHMT1, VARS1, SNRPB, FGFBP1, HINT1, NCS1, SUCLG1, NDUFA7, BTN1A1, PHPT1, LSM4, SMAD7, GTF2H4, HTRA2, LGR6, CD300A, PPA1, MRPL14, APEX1, MXD3, NQO1, UQCRFS1, MMP3, PDLIM1, RIOX1, SNRNP25, TUBG1, HDHD3, DRC9, LRRC8D, EXTL3, CCDC184, BRI3, UMPS, ERH, GTF2H5, POLR2H, MTHFD1, EIF3G, DRG1, STOML2, PTGS1, SAA2, FDXR, TRIM27, TMED1, ELOVL4, NAA38, ADSS1, FRAT2, COX6B1, RBBP4, CD300LB, POLR1D, PRTG, NECTIN1, SLC25A26, G6PC3, TAMM41, DNAJC9, CDK2AP2, PSMG1, ITPA, EIF3B, CNPY3, MRPL53, PHB1, TRIP13, AQP3, LEF1, SLC19A1, CSRNP1, USP5, ABHD11, NUDT14, MCM2, FCSK
